Source: Rummagene, which extracts columns of genes from supplementary tables. Genes are given as human symbols even where the study used another organism, and not in the table's order.

Genes (7): TMED3, ZNF703, ADGRB3, LRIG2, ECD, PSMC3, RTN4
Column: csbj.0274.f1.docx-10-Gene

Paper: PMC13760139
